Gene lists read by software from the paper's tables and supplementary files (Rummagene). Names were converted to human gene symbols, whatever the organism studied; row order is not kept.

Genes (14): C6, C9, C7, F9, C4A, F8, ATP5PF, F5, F2, C2, C5, C3, F7, F3
Column: mmc1.xlsx-table_1-sample; mmc1.xlsx-table_3-sample

Genes (238): AKR1A1, CIB1, TMED9, SOCS6, DCPS, RPRD1A, ZFX, TEAD4, FRS2, LTBR, SMCHD1, SLX9, CASP7, KRT18, PGAP1, UBL3, KLF9, TRAPPC8, SMAD5, RCN1, NDUFA3, RRN3, RNF38, MDFIC, STRN, SKIL, SHPRH, BLVRA, TIA1, DTWD2, RUVBL2, PDZD7, MAGED1, DNASE1L1, UHMK1, C21orf91, REEP4, DHPS, MCM9, SERPINB6, KDM1A, MED27, LARP4, EIF2AK2, NDUFV3, SHARPIN, SYS1, TIMP1, RBL1, ERP29, FBXO3, ERGIC3, TMEM147, DMXL1, PLAUR, GPANK1, LATS1, NFKBIL1, XPO1, VPS54, MT2A, PTPN13, TAB3, TSPAN4, TMED7, SLC39A7, TMEM101, TANC1, DRAP1, SSH2, COL7A1, HACL2, KATNAL1, IGF2BP3, SLC25A28, ATAD2B, GFUS, QSER1, TXN2, FYTTD1, AASDHPPT, TACC3, ITGB3, AURKB, SENP7, FUBP3, SMIM13, STX7, CDC73, TASOR2, KRAS, PIK3C2B, AEBP2, KIAA2013, YTHDF3, FAM199X, PDE10A, SDF4, SS18, CNTNAP3, CLIC1, MEX3C, DLG1, CHMP2A, FBXO30, SEC23IP, PEMT, ALDH7A1, TCF12, DDRGK1, C5orf24, TMBIM1, KIAA0232, XPO4, EFCAB14, CD320, CD81, TBCEL, SURF1, ZNF28, SNX30, RNASEH2A, MMS22L, CBR3, FAM91A1, XBP1, KLHL5, RUNX2, SPIN4, MRPL52, EIF2B3, WDR36, SLC25A46, NPAT, SCYL2, ZNF678, RANGRF, CHM, PLEKHO1, ZBTB26, AFF1, DHRS4L2, MAGEH1, TBC1D23, LY6K, YES1, NUP160, PGLS, PPIB, SPIN1, DCUN1D1, IKZF5, EMC7, CUTA, WASL, EBP, PTGR1, DCTN4, BAD, GPKOW, NOSIP, YIF1A, DOCK7, PAPOLG, ZXDB, AHCY, ACAP2, MAPK1, PAWR, ATF2, CLK3, DDX39A, TSR2, YIPF2, PRKAA1, DEXI, UBXN2B, MFSD12, FXYD5, MOB1A, TMED3, FKBP2, ZDHHC21, HAGHL, STYXL1, HABP4, RAPGEF6, FAM76B, QPCTL, XIAP, PPAT, AP1S1, ZNF516, GMCL1, PRKAA2, TOPBP1, PLEKHA1, UBA6, PRMT2, N4BP2, YAP1, FAM3A, PHF6, RPUSD2, FARP2, USP38, LRRC58, ZNF217, CCDC80, RABAC1, SMG1, DAP3, CMTR2, NENF, COPS6, PTTG1, PLP2, DAD1, CBLB, PIH1D1, SPRED1, CNPY3, KITLG, LRCH3, URB2, ELF1, CIITA, MVK, ERAL1, GDPGP1, MAT2A, CCNG2, TRUB1, HIF1A, UBAC1, SIL1, NAA50, FAM135A
Column: mmc1.xlsx-table_4-Parameter1

Genes (238): SMCHD1, AKR1A1, ZFX, TSR2, CCNG2, RRN3, FARP2, ATAD2B, PLP2, ZNF217, RUNX2, SURF1, WASL, TXN2, UHMK1, ELF1, RPRD1A, PIK3C2B, UBAC1, CNPY3, N4BP2, URB2, LARP4, DCUN1D1, LY6K, MED27, ERAL1, PAWR, COPS6, CHMP2A, NPAT, NDUFV3, XIAP, BLVRA, KLF9, FRS2, RCN1, ACAP2, REEP4, TASOR2, GMCL1, ZBTB26, CBR3, PRMT2, TAB3, PGAP1, ZYG11B, RNASEH2A, TMEM101, VPS54, PPIB, SPRED1, PLAUR, PDE10A, KATNAL1, AURKB, MT2A, TMED9, MDFIC, DLG1, CD81, CHM, DOCK7, PLEKHA1, PEMT, SLC25A28, DDX39A, XBP1, UBL3, UBXN2B, HACL2, CLK3, CMTR2, TEAD4, BAD, YTHDF3, YIPF2, RNF38, QSER1, MOB1A, PTGR1, C21orf91, PTPN13, MCM9, TIA1, FAM3A, RANGRF, SOCS6, DNASE1L1, KLHL5, TCF12, FAM135A, SS18, FAM76B, TRAPPC8, SHARPIN, CNTNAP3, FAM199X, HABP4, PTTG1, ZNF28, TANC1, HIF1A, AP1S1, RUVBL2, FXYD5, CUTA, STRN, SHPRH, ATF2, EBP, CCDC80, FKBP2, DCPS, KIAA2013, ALDH7A1, NUP160, PHF6, SCYL2, CLIC1, STX7, QPCTL, DTWD2, DMXL1, WDR36, MAGED1, UBA6, SSH2, SDF4, TBCEL, MAT2A, TMED3, SMG1, KRT18, SLC25A46, NAA50, XPO4, PGLS, STYXL1, KRAS, DRAP1, CBLB, TSPAN4, TMBIM1, SYS1, IGF2BP3, TMED7, NOSIP, SLX9, DAD1, YIF1A, DHRS4L2, TIMP1, FBXO30, ZNF678, LRCH3, GPANK1, CIITA, ERP29, PAPOLG, FUBP3, IKZF5, CDC73, SNX30, SIL1, TACC3, PIH1D1, C5orf24, YAP1, SENP7, EMC7, SPIN1, AHCY, HAGHL, SKIL, KITLG, PLEKHO1, SPIN4, DAP3, EIF2AK2, SMIM13, SERPINB6, YES1, PPAT, LRRC58, AEBP2, CD320, DCTN4, GFUS, MAGEH1, CASP7, RPUSD2, TBC1D23, RBL1, ERGIC3, MRPL52, FBXO3, MEX3C, SMAD5, EFCAB14, LATS1, TMEM147, NDUFA3, GPKOW, KIAA0232, AFF1, XPO1, PRKAA1, TOPBP1, SLC39A7, NFKBIL1, MFSD12, COL7A1, DHPS, GDPGP1, MAPK1, ZNF516, DDRGK1, RAPGEF6, USP38, TRUB1, KDM1A, EIF2B3, ITGB3, FAM91A1, LTBR, SEC23IP, ZDHHC21, FYTTD1, PDZD7, MMS22L, NENF, CIB1, MVK, PRKAA2, DEXI, ZXDB, RABAC1
Column: mmc1.xlsx-table_4-Parameter2

Paper: PMC11295972
